Source: Rummagene, which extracts columns of genes from supplementary tables. Genes are given as human symbols even where the study used another organism, and not in the table's order.

Genes (13): RPS5 RPS24 RPS25 PSMD1 RPS16 RPS13 RPS18 RPS19 RPS23 RPS15 RPS17 RPS21 RPS20
Column: main.nxml--Sample_code
Caption: of the sediments. The number and abundance of MPs per sample are given in **Table 1**  Microplastics number and abundance per sampleS1S2S3S4S5S6S7S8S9S10S11S12S13S14S15S16S17S18S19S20S21S22S23S24S25

Paper: PMC9634034
